Source: Rummagene, which extracts columns of genes from supplementary tables. Genes are given as human symbols even where the study used another organism, and not in the table's order.

Genes (12): CASP3, CASP7, IFI44, IFI44L, IFIT1, IFNAR1, IFNAR2, IL1RAP, IL1RN, MX1, PECAM1, VEGFA
Column: v1.xml-Table_I-A_IFN-α-treatedcompared_to_nontreated_healthycontrol_peripheralblood_EPCs_CACs

Genes (23): ADRB1, CCNA1, CCNB1, CCND1, CDKN1A, ELAVL1, FOS, GAP43, HIF1A, IL3, MYC, MYCN, NF1, SERPINB2, STAT1, STAT2, STAT3, STAT4, STAT5A, STAT5B, STAT6, TNF, VEGFA
Column: v1.xml-Table_III-A_IFN-α-treatedcompared_to_nontreated_healthycontrol_peripheralblood_EPCs_CACs

Paper: PMC2978924
